Paper: PMC9587080
Gene lists read by software from the paper's tables and supplementary files (Rummagene). Names were converted to human gene symbols, whatever the organism studied; row order is not kept.

Column: 432_2022_Article_4106.nxml--ABC_transporter
Caption: Drug efflux catalyzed by the multidrug resistance transporters MDR**1**  Significant associations between tumoral ABC transporter expression and patient outcomes. BRCAchemo = breast cancer patients who received only chemotherapy; BRCAendo = breast cancer patients who received endocrine therapy; ccRCC = clear cell renal cell carcinoma; HCC = hepatocellular carcinoma; HNSCC = head-and-neck squamous cell carcinoma; HR = hazard ratio; PRCC = papillary renal cell carcinomaBonferroni correctedABCB6ABCC5ABCC10ABCA7ABCB9ABCF3ABCC1ABCB8ABCC12ABCC9ABCF1TAP1ABCC2ABCG2ABCB7ABCC4ABCD3ABCB10ABCG5ABCB1ABCG1CFTRABCC6ABCD2ABCA8
Genes (25): TAP1 ABCD2 ABCC10 ABCF3 ABCC5 ABCA7 ABCB7 ABCC9 ABCB6 ABCF1 CFTR ABCB1 ABCG1 ABCC6 ABCC4 ABCG5 ABCB9 ABCA8 ABCC12 ABCC2 ABCG2 ABCB10 ABCB8 ABCC1 ABCD3
